Paper: PMC12901383
Gene lists read by software from the paper's tables and supplementary files (Rummagene). Names were converted to human gene symbols, whatever the organism studied; row order is not kept.

Column: frai-08-1731997.nxml-Table_2-Unnamed_0
Genes (8): ATP5PF, F10, F2, F3, F5, F7, F8, F9
